Paper: PMC11303574
Gene lists read by software from the paper's tables and supplementary files (Rummagene). Names were converted to human gene symbols, whatever the organism studied; row order is not kept.

Column: 439_2024_Article_2691.nxml-Table_1-NPV_PPV; 439_2024_Article_2691.nxml-Table_2-Gene
Genes (24): BMPR1A, TP53, RIT1, ZEB2, SCN5A, MSH2, FGFR3, MAX, SPRED1, PTPN11, PTEN, BICD2, BRCA1, SATB2, BRAF, IFIH1, MAP2K2, BRCA2, TGFBR2, SMAD4, HRAS, PRKAR1A, SMAD3, SLC2A1

Column: 439_2024_2691_MOESM1_ESM.docx-0-Gene
Genes (19): PTEN, MAP2K2, SATB2, MAX, SPRED1, FGFR3, BRAF, IFIH1, RIT1, SMAD3, PTPN11, HRAS, TGFBR2, ZEB2, PRKAR1A, SLC2A1, BMPR1A, BICD2, SMAD4

Column: 439_2024_2691_MOESM1_ESM.docx-1-Gene
Genes (5): SCN5A, MSH2, TP53, BRCA2, BRCA1
